Paper: PMC3051012
Source: Rummagene, which extracts columns of genes from supplementary tables. Genes are given as human symbols even where the study used another organism, and not in the table's order.

Column: v1.xml-Table_2-Cytokine
Genes (5): IL10, IL18, IL2, IL4, IL6
